Gene lists read by software from the paper's tables and supplementary files (Rummagene). Names were converted to human gene symbols, whatever the organism studied; row order is not kept.

Genes (526): A4GALT AASS ABCA4 ABL1 ACSS2 ACTR1A ADA2 ADGRG3 ADI1 ADK AGAP5 AK4 AKIRIN1 ALDH1B1 ALDH2 ALKBH8 AMY2B ANKRD18A ANKRD18B ANKS1B AP3S2 APOBEC4 AQP1 AR ARHGDIB ARHGEF33 ARK2N ARMC7 ARMC8 ARSD ATG4A BABAM2 BAZ1A BBS1 BBS12 BCAT2 BCCIP BCL11B BCL3 BCL7C BNIP2 BOK BORCS8-MEF2B BPI BRD3 BRME1 BSG BTBD19 BTN3A3 C19orf25 C2CD4B C5AR1 CA11 CABP4 CADM4 CARD9 CARM1 CARNMT1 CATSPERE CBS CCDC106 CCDC30 CCDC71 CCDC80 CCL17 CCL5 CCNJL CDC42EP5 CDCA4 CDH13 CDHR3 CDT1 CENPB CEP126 CEP89 CERKL CFAP210 CFAP36 CFAP44 CFAP96 CHDH CHKA CHN1 CHPF CHRNB1 CHST1 CHST14 CIMAP3 CLGN CLK4 CLOCK CMSS1 CNBP CNN2 CNNM3 COL12A1 COL6A1 COPS7B CPA6 CPXM2 CRCP CRISPLD1 CRTAP CTU2 CWF19L2 CX3CL1 CYC1 CYGB CYP2W1 CYP4X1 DAB2IP DAZAP1 DCLK2 DDI2 DDRGK1 DDX17 DDX3Y DDX49 DDX54 DEF8 DEUP1 DIP2C DLG1 DNAAF1 DNAAF11 DNAH11 DNAH12 DNAH6 DNAH7 DNAL1 DNALI1 DNASE2 DPH3 DRAM1 DTX2 DYNC2I1 EAPP EBLN2 EED EFR3B EID1 EIF1AY EIF2S3 EIF4A2 EIF4E2 EIF5A ELOB ENDOD1 ENKUR EPB41 EPB41L4B EPHA1 EPHB2 EPHB4 ERBB4 EXOC6 EXOG FADD FAM3A FAM81A FAM89A FBN2 FBXL12 FBXW10 FBXW4 FCAR FGFR1 FHAD1 FNBP1 FNBP1L FNDC4 FOXRED2 FZD10 GAS2L1 GDA GET1 GJA3 GLOD5 GLS GM2A GNL3L GOLGA8A GPATCH2L GPATCH3 GPBP1 GPR108 GPR135 GPR153 GPR85 GPSM2 GRK6 GSTA1 GTPBP8 GTSE1 H1-4 H2AC20 H2BC21 H3C12 H3C8 H4C12 H6PD HDHD2 HERC4 HGH1 HLA-C HMGA1 HNF4G HOMER3 HPS1 HSD17B2 HSPA12A IDH1 IDH3B IFI30 IFITM1 IFT22 IL20RB INPP1 INPP5A INSR IRAK1BP1 ISOC1 ITGB2 KDM5C KDM5D KHDC1 KIAA0232 KIAA0319 KIAA0930 KIF2A KIF4A KLC2 KLC4 KLF13 KLHDC3 KLRD1 KNSTRN KPRP KRT14 KRTCAP2 LAMA2 LANCL2 LBR LENG8 LEPROTL1 LGALS9 LGI3 LIN9 LIX1L LLGL1 LMO3 LRGUK LRIG1 LRPPRC LRRC37A2 LRRK1 LRRN2 LTAP1 LTBR LY6H MAK MAML2 MAN1C1 MAP4K3 MAPKAPK3 MARCKSL1 MBD1 MBD3 MBD4 MBD5 MCCC1 METTL18 METTL21A METTL25 MGAT4A MLIP MLLT1 MOAP1 MOB3B MORC4 MRPL14 MRPL15 MRPL39 MRPS11 MRPS2 MSRA MSRB3 MTCL2 MTPN MYH3 NABP1 NAPA NARS2 NCAPD2 NCOA1 NCOA4 NDC80 NDUFS8 NEK1 NET1 NLK NOC4L NOTCH1 NOTCH3 NPEPPS NR2C1 NRG2 NUCB1 NUDT17 NUDT22 NUDT7 NUP62 OCLN OGDH ORAI1 ORC4 ORC5 OSBPL10 OXR1 P4HA1 PAIP2 PAM PATZ1 PBK PCDHB13 PCDHGA5 PCDHGA8 PCM1 PEDS1 PEMT PEPD PHB1 PHGDH PHLDB2 PHRF1 PIK3C3 PIP5K1B PLLP PLPP6 PNN PNPLA7 POLR3GL POLRMT PPFIA4 PPP1R21 PRIMA1 PROSER2 PRPF4 PRR19 PRSS12 PRSS8 PSMB9 PTBP3 PTGES2 PYCR1 PYGB QSOX1 RAB30 RAB34 RAB3D RABGAP1L RABGGTA RAD18 RAD54L2 RAPGEF5 RBM3 RBSN RC3H1 RCN1 RDH12 REEP4 RELN RETREG3 RGS5 RIN1 RMDN2 RND2 RNF187 RNF222 RNF32 RNF44 RPL27A RPL35 RPL39L RPLP0 RPS25 RPS4X RPS4Y1 RPUSD3 RRAGC RSRC1 RTN2 RUNDC3A RWDD3 RYK SAP30 SCAND1 SCARB1 SCML1 SCOC SDF2 SEC14L5 SECISBP2 SERINC2 SETX SGK1 SGK3 SH2D5 SHARPIN SHISAL1 SHMT1 SIRT5 SLC11A2 SLC12A8 SLC13A2 SLC25A1 SLC25A34 SLC25A37 SLC35F2 SLC39A3 SLC45A4 SLC4A2 SLC6A15 SLC7A5 SLC9A4 SLC9A5 SMC3 SMPD1 SMUG1 SPAG17 SPATA6 SPEF2 SPESP1 SPICE1 SPNS1 SPRYD7 SQSTM1 SRSF4 SSH3 ST3GAL6 STARD4 STARD7 STRAP STX5 STXBP4 SULT1E1 SUN2 SYBU SYDE2 SYTL2 TANGO6 TAS2R3 TBK1 TBL1Y TBXAS1 TCN2 TCP11 TCP11L2 TENM2 TGFB1I1 THSD4 TICRR TLE1 TLE4 TMCC3 TMEM101 TMEM168 TMEM17 TMEM182 TMEM242 TMEM67 TMUB1 TNFSF14 TNNI2 TOMM70 TOR1A TPBG TRIM8 TRNAU1AP TSPO TTC23L TTL TTYH3 TUBA1C TXNDC16 UBL7 UBQLNL UCHL5 USP28 USP9Y UTP6 VKORC1L1 VWA2 WBP2 WDR83OS WSB2 YEATS4 YIPF4 ZBTB35 ZBTB39 ZBTB43 ZBTB49 ZC3H12B ZC3H7A ZCCHC14 ZDHHC17 ZDHHC23 ZFAND2B ZFP41 ZFY ZMYM1 ZMYND11 ZNF124 ZNF235 ZNF250 ZNF273 ZNF274 ZNF275 ZNF354B ZNF415 ZNF555 ZNF561 ZNF678 ZNF689 ZNF699 ZNF84
Column: pone.0118286.s006.xlsx-A_vs_NonA_veh_difference-geneName
Caption: expression, and 233 with reduced expression in vehicle treated asthmatic compared to non-asthmatic cultures (**S4 Dataset**)  A total of 579 genes with significant baseline differential expression in ALI cultured HAECs from asthmatic compared to non-asthmatic donors (p<0.05).(XLSX)  Click here for additional data file

Genes (12): CD164 DDX17 IFIT1 IRF2 MX1 MX2 OAS1 OAS2 PDXK POLR2B SMAD4 TRIM22
Column: pone.0118286.s004.xlsx-Sheet1-S2_Dataset_List_of_genes_in_10_functional_groups_that_show_statistical_significance_of_differential_changes_in_gene_expression_after_viral_infection
Caption: signature from Woodruff [24,25] and pathways for regulation of viral production (Fig. 3 and **S2 Dataset**)  Lists of genes in 10 functional groups that show statistically significant differential changes in gene expression after viral infection.(XLSX)  Click here for additional data file

Genes (5): BAK1 ICAM1 IL15RA SF3A1 VAT1
Column: pone.0118286.s004.xlsx-Sheet1-Unnamed_2

Genes (86): AIFM1 AKT1 AKT2 AKT3 APAF1 ATM BAD BAX BCL2 BCL2L1 BID BIRC2 BIRC3 CAPN1 CAPN2 CASP10 CASP3 CASP6 CASP7 CASP8 CASP9 CFLAR CHP2 CHUK CSF2RB CYCS DFFA DFFB ENDOD1 ENDOG EXOG FADD FAS FASLG IKBKB IKBKG IL1A IL1B IL1R1 IL1RAP IL3 IL3RA IRAK1 IRAK2 IRAK3 IRAK4 MAP3K14 MYD88 NFKB1 NFKBIA NGF NTRK1 PIK3CA PIK3CB PIK3CD PIK3CG PIK3R1 PIK3R2 PIK3R3 PIK3R5 PPP3CA PPP3CB PPP3CC PPP3R1 PPP3R2 PRKACA PRKACB PRKACG PRKAR1A PRKAR1B PRKAR2A PRKAR2B PRKX RELA RIPK1 TNF TNFRSF10A TNFRSF10B TNFRSF10C TNFRSF10D TNFRSF1A TNFSF10 TP53 TRADD TRAF2 XIAP
Column: pone.0118286.s004.xlsx-Sheet1-Unnamed_4

Genes (23): APOA4 APOBEC3F APOBEC3G BCL10 CADM1 CD1D CEBPG COLEC12 CRTAM DEFB1 DEFB118 DEFB127 DMBT1 EREG IFNK IL12A IL12B KRT1 MBL2 NCR1 PYDC1 SFTPD TLR8
Column: pone.0118286.s004.xlsx-Sheet1-Unnamed_6

Genes (535): ABAT ABCA13 ABCC3 ACIN1 ACTN1 ADAM12 ADAM17 ADAM29 ADAMTS15 ADGB ADGRD2 AHNAK AHNAK2 AKR1C1 AKT3 ALDH3A1 ALDH8A1 ALDOB ALMS1 ALX3 AMFR ANGPT1 ANK3 ANKDD1A ANKFN1 ANKRD23 APCDD1 APH1A APH1B AR ARHGAP44 ARHGEF10 ARHGEF12 ARHGEF26 ARMC2 ARMC9 ARMCX4 ARSD ARX AS3MT ASPRV1 ASXL1 ATAD2 ATP2A2 ATXN1 ATXN2 BAHCC1 BAIAP3 BIRC3 BPTF BRD4 BRWD1 BTAF1 C11orf16 C14orf132 C19orf18 C1QTNF9 C1orf87 C21orf58 C3 C5 C5AR1 C6 C6orf163 CA12 CACHD1 CALD1 CAMSAP1 CAPN7 CAPRIN2 CAPS2 CCDC158 CCDC171 CCDC183 CCDC30 CCDC81 CCR6 CD47 CD59 CDC14A CDH4 CDHR3 CDK14 CDKAL1 CDON CELF4 CELSR1 CEP41 CEP43 CEP68 CEP70 CES4A CFAP299 CFAP47 CFAP58 CFAP69 CFAP70 CFAP91 CFAP96 CFHR2 CFLAR CHKA CHST15 CHST4 CIBAR1 CLDN8 CLGN CLHC1 CLIP1 CLK4 CLMN CNIH4 CNTN3 COL28A1 COL9A1 CP CPLANE1 CPNE1 CRIM1 CSGALNACT1 CSMD1 CSPP1 CUL3 CWH43 CXCL2 CYP24A1 CYP2C8 CYP4X1 CYP4Z1 CYSLTR2 DAAM1 DAPP1 DCT DEFB124 DEPTOR DLL1 DMAC2L DMD DMXL2 DNAAF11 DNAH10 DNAH11 DNAH3 DNAH5 DNAH6 DNAH9 DNASE1 DOCK4 DRC11 DSCAML1 DSP DYNC2I1 DZANK1 EBF3 EBF4 EFCAB12 EFEMP1 EFHC1 EFNB2 ELL2 EML6 ENG ENO2 ENPP2 ENPP3 EP400 EPAS1 EPB41L5 EPDR1 EPN2 ERAP2 ERBB4 ERICH3 EXOSC8 FADS1 FAIM FAIM2 FAM120B FAM170B FAM184A FANCD2OS FASTKD2 FAT1 FBRSL1 FGD4 FHOD3 FKBP5 FLNB FMNL2 FNIP2 FOLR1 FOSL2 FOXA2 FOXP1 FRY FUBP1 FYB2 FZD4 FZD7 FZD8 GAS1 GDA GIGYF2 GLI3 GLRB GLUL GPALPP1 GPATCH2 GPR37 GPRIN1 GRAMD2A GRM5 GRP GXYLT2 H2AJ H6PD HECTD4 HGD HIF3A HNF4A HSPA12A HSPBAP1 HYDIN ICA1L IFNGR1 IGF1R IGSF10 IL1R1 IL6R ING5 INSR INTS10 INTS6L INTU IQUB IRS2 IRX2 ITGB3 ITPR1 ITPR2 JADE1 JAG2 JHY KANSL1L KCNA1 KCNC4 KCNIP4 KCNJ15 KCNMA1 KCNQ3 KDM4C KDM5A KDM5C KIAA0319 KIF13A KIF26B KITLG KNCN KNTC1 LAMA2 LEF1 LHX4 LIG3 LIMCH1 LMF1 LMO2 LMOD3 LRP12 LRP2 LTF LUC7L3 LURAP1L MACF1 MAN1C1 MAP1A MAP3K20 MAP3K3 MAP7D2 MCF2L2 MCTP1 MDH1 MDH1B MDN1 MED12L MOSPD2 MTARC2 MTUS2 MUC5B MYCBPAP MYEF2 MYLK3 MYO9A N4BP2L1 N4BP3 NANOG NAV2 NBEAL1 NCAM1 NCBP3 NEK3 NFIB NIN NPEPL1 NR2E3 NRBP2 NRSN1 NSMCE4A NSUN7 NUAK2 NUDT13 NUDT16 NUMB OCA2 OFD1 OSBPL9 PAN3 PAPPA PASK PATL2 PAX6 PAXBP1 PCBP2 PCDH17 PCNT PDE3A PDE4D PDE4DIP PDE5A PDE7A PDLIM5 PEAK1 PEG10 PER2 PFKFB3 PGAP1 PHOSPHO2 PIEZO2 PIP PITPNM3 PLA1A PLD6 PLPPR1 PLSCR1 PLXNA2 PON2 PPFIA1 PPP1R9A PRKAR1A PRMT2IP PRR3 PRR4 PRSS12 PRSS3 PSME4 PSMG4 PTGDR PTGES PTPN4 PTPRF PTPRM PUM2 PVRIG PZP QKI RAB3GAP2 RAB3IP RADX RALGAPA2 RALGPS2 RASA2 RBM5 RBM6 RBMS2 RCAN2 RECQL RFX3 RIMKLB RIMS2 RNF216 RNLS RPRM RPRML RSRP1 RTL5 RXRA SAA4 SACK1A SCGB1A1 SCGB3A1 SCML1 SCN3A SCN9A SCNN1G SEC14L3 SEC14L5 SEMA4F SERPINI2 SESTD1 SETD4 SFXN3 SFXN5 SGCD SHANK2 SHD SHISA2 SHPRH SHROOM4 SIK1 SIRT3 SIRT5 SLA2 SLC13A4 SLC19A2 SLC22A15 SLC22A4 SLC22A7 SLC25A27 SLC25A36 SLC25A37 SLC28A3 SLC29A1 SLC39A3 SLC44A5 SLC46A1 SLC9C2 SLIT2 SNRPN SNX33 SORD SOS1 SPATA6L SPEF2 SPTAN1 SREBF2 SRGAP3 SRSF11 STEAP2 STEAP3 STEAP4 STK4 STOX1 STRBP STRC STRIP1 STT3B SYNE1 SYT4 TAB1 TACC2 TAF1D TBL1X TCF20 TCF24 TDRP TEFM TENT5C TERB2 TFCP2L1 TG TGFBR3 THBD THSD4 THSD7A TJP2 TKFC TLR5 TMED10 TMEM232 TMEM245 TMEM255B TMEM45A TMEM47 TMEM91 TNFSF14 TNS1 TOMM70 TPCN2 TPH1 TPM2 TRAF3IP2 TRIM55 TRIM66 TRIO TRPV4 TSEN2 TSKS TTC21B TTC5 TTLL5 TTLL9 TXLNG UBXN1 ULK2 USP43 USP6 VASH2 VNN1 VPS13C VXN WBP1L WDR19 WDR20 WDR35 WDSUB1 WIF1 WIPI1 WNK4 YLPM1 ZBBX ZBTB16 ZBTB20 ZBTB25 ZC3H6 ZFR ZFX ZMYND8 ZNF117 ZNF132 ZNF221 ZNF23 ZNF232 ZNF273 ZNF398 ZNF418 ZNF469 ZNF492 ZNF518A ZNF519 ZNF544 ZNF606 ZNF608 ZNF629 ZNF708 ZNF84 ZXDC
Column: pone.0118286.s004.xlsx-Sheet1-Unnamed_8

Genes (1395): AADAC ABCE1 ABHD17C ABO ABRACL ACER3 ACOT7 ACP1 ACTL6A ACTR3 ACTR6 ACTR8 ADAMTS3 ADAMTSL3 ADCY7 ADH7 ADI1 ADK ADRA2A AGO1 AGPS AGR2 AHCYL2 AHR AIDA AK3 AK4 AKAP1 AKAP12 AKR1A1 ALDH18A1 ALDH1A3 ALDOA ALG13 ALKBH7 ALOX15 ALS2 AMD1 AMMECR1 ANAPC10 ANAPC13 ANGEL1 ANKRD40 ANO1 ANO5 ANP32A ANXA1 ANXA3 AOPEP AP1S2 AP2B1 AP3M1 AP3S1 AP5M1 APEH APOBEC3B ARAF ARB2A ARF3 ARF4 ARF6 ARFGAP3 ARFIP2 ARHGAP20 ARHGAP25 ARHGDIB ARHGEF3 ARHGEF6 ARID5B ARL1 ARL14EP ARL2 ARL5A ARL8B ARLN ARMC1 ARMCX3 ARMCX5 ARPC5 ARPC5L ARPP19 ARRB2 ASB8 ASPH ASRGL1 ATF6 ATG101 ATG4A ATG5 ATG7 ATOX1 ATP12A ATP13A5 ATP5MC1 ATP5MC2 ATP5MC3 ATP5ME ATP5MG ATP5MK ATP5PD ATP5PF ATP5PO ATP6V1G1 ATP7B ATP8B1 ATP8B3 B3GALNT1 B9D1 BACE2 BAG2 BBIP1 BCCIP BCL10 BCL2L2 BDH2 BEX3 BEX4 BICD1 BIK BIN1 BIRC5 BIVM BLNK BLOC1S5 BLOC1S6 BLZF1 BMAL1 BMAL2 BOLA3 BPGM BRMS1 BRWD1 BSCL2 BSPRY BTF3 BTF3L4 BTK BUD31 BZW2 C11orf24 C11orf52 C11orf71 C12orf57 C16orf54 C18orf21 C1D C1QBP C1orf174 C22orf39 C2orf69 C2orf76 C3orf70 C4orf46 C5orf22 CA13 CAB39L CACYBP CADPS2 CALM1 CALU CAMKK2 CAMLG CAMTA1 CAP1 CAPN1 CAPN14 CAPNS1 CAPZA2 CAPZB CARNMT1 CASP3 CATSPERD CAV2 CAVIN2 CBLL1 CBX3 CBY1 CCDC117 CCDC25 CCDC34 CCDC59 CCDC90B CCNB1IP1 CCNC CCNG1 CCNG2 CCNI CCNY CD1C CD24 CD274 CD36 CD44 CD69 CDC123 CDC26 CDC37L1 CDC42 CDC42EP5 CDCA7L CDH26 CDIN1 CDK2AP1 CDK8 CENPP CENPW CEP15 CEP72 CERT1 CFAP300 CFAP68 CFL1 CH25H CHCHD1 CHCHD3 CHCHD5 CHCHD7 CHDH CHIC2 CHMP4A CHMP5 CHN2 CHRAC1 CHST6 CIAO2A CIB1 CILK1 CISD1 CISD2 CISD3 CISH CKS2 CLASP1 CLC CLCA1 CLDN10 CLIC5 CLPP CLTB CMC2 CMIP CMYA5 CNFN CNIH1 CNOT2 CNOT6 CNOT7 CNOT9 CNPY2 CNRIP1 COA1 COA6 COG5 COLGALT2 COMMD1 COMMD10 COMMD6 COMMD8 COPB2 COPS2 COPS8 COPS9 COPZ1 COPZ2 COX10 COX14 COX16 COX17 COX4I1 COX5A COX5B COX6B1 COX6C COX7A2 COX7A2L COX7B COX7C CPA3 CPE CPNE3 CPNE4 CPT1A CREB3L1 CREB3L4 CREBL2 CREM CRIPT CRLF3 CRLS1 CROT CSDE1 CSNK2B CSTA CTDSP1 CTSC CTTNBP2 CTTNBP2NL CUEDC2 CWC27 CXCL17 CYB561D1 CYB5B CYB5R2 CYCS CYP2C9 CYREN DAP DAZAP1 DAZAP2 DCAF12 DCAF16 DCTN3 DCTN5 DDB1 DEDD DENND2D DENND4A DFFA DGKA DHRS7 DHRS9 DHTKD1 DHX30 DHX32 DHX35 DIABLO DISP1 DLC1 DMRT2 DNAAF6 DNAJB4 DNAJC10 DNAJC12 DNAJC15 DNAJC19 DNPEP DPH3 DPP4 DPYSL3 DQX1 DR1 DTD1 DTD2 DUSP11 DUSP28 DUT DYNC1LI1 DYNLL1 DYNLT1 DYNLT3 EAF2 ECT2 EDEM3 EEF1AKMT2 EEF2K EFCAB10 EFHD2 EFR3A EGFL6 EI24 EID1 EIF2AK3 EIF2AK4 EIF3H EIF3I EIF3J EIF3K EIF4E EIF4E3 EIF4G2 ELK3 ELOC ELOVL5 EMC3 EMC4 EMC6 EMG1 ENOPH1 ENOX2 ENSA ENTPD3 ENTPD4 ENTPD7 ENY2 EPB41L4B EPHA7 EPS8L1 ERGIC1 ERH ERLEC1 ERLIN2 ETFA ETFDH EXOC6 EXOSC1 EYA2 FA2H FAH FAM107B FAM110A FAM110C FAM114A1 FAM120A FAM120AOS FAM162A FAM171A1 FAM177A1 FAM229B FAM3B FAM3C FAU FAXC FBL FBXO28 FBXW2 FCER1A FERMT1 FEZ2 FGF13 FGL2 FKBP1A FMOD FOLH1 FOXJ3 FOXP1 FRMD4B FRS2 FUNDC2 FUT3 FUT6 FXYD3 FZD5 GABRP GALNT1 GALNT10 GALNT12 GALNT4 GALNT5 GALNT6 GALNT7 GAREM1 GART GATA2 GCAT GDAP1 GEMIN6 GFPT1 GGA2 GGCT GGCX GGH GGPS1 GHITM GIMAP2 GIPC2 GLCCI1 GLIPR2 GLMP GLO1 GLRX3 GLRX5 GLTP GMDS GMFB GMPPA GNAI3 GNG12 GNPNAT1 GOLGA5 GOLGA7 GOLPH3L GOLT1B GORAB GORASP2 GPR160 GPR180 GPT2 GPX1 GPX2 GPX4 GRB10 GRHL1 GRK5 GSN GSR GSTM3 GTF2A2 GTF2F2 GTF2H5 GTF3C6 GTPBP4 GUCD1 GUCY1B1 GUK1 H2AC4 H2AC6 H2AC8 H2AZ2 H2BC12 H2BC5 H4C5 HACD2 HAT1 HCCS HDAC9 HDDC2 HDGFL3 HDHD2 HEATR3 HEPACAM2 HERPUD1 HIGD1A HIGD2A HIKESHI HIVEP3 HK2 HMGA1 HMGCS2 HMGN3 HNMT HNRNPA1L2 HNRNPAB HNRNPR HOMER2 HOOK3 HOXA1 HPCAL1 HPGDS HS3ST1 HS6ST2 HSBP1 HSCB HSPA14 HTRA2 IAH1 IBTK ICA1 ID2 IDH1 IDH2 IDH3G IFI27 IFI27L2 IFT25 IFTAP IGF2BP3 IKBIP IL18 IL1RAPL1 IL33 ILRUN INO80C INTS6 IPO11 ISOC1 ITGA10 ITGAE ITLN1 ITPRID2 IVNS1ABP JAGN1 JCHAIN JOSD2 JPT1 JTB KAT2B KAZALD1 KBTBD4 KCMF1 KCNE3 KCNJ16 KDELR1 KDELR2 KDELR3 KGD4 KIAA1143 KIAA1191 KITLG KLF4 KLHDC7A KLHL22 KLHL5 KNOP1 KREMEN1 KRT23 LACTB2 LAMTOR5 LARGE1 LARP1B LARP6 LARP7 LASP1 LBH LDAH LDLR LDLRAD3 LDLRAP1 LEPROT LGALSL LHPP LIN7C LIPH LIX1L LOXL4 LPIN2 LRATD1 LRRC31 LRRC59 LRRC8A LRRC8D LRTOMT LSM1 LSM2 LSM3 LSM4 LSM5 LSM6 LSM7 LUC7L2 LUZP1 LYPD6 LYPLA1 LYRM2 LYRM4 MACIR MAD2L1 MAGED1 MAGEH1 MAGT1 MAL2 MANF MAP2K6 MAP9 MAPK13 MAPK8 MAPKAP1 MAPKAPK3 MAPRE1 MB MBD4 MBNL2 MCCC2 MCEE MCTS1 MCUB MCUR1 ME1 MED21 MED28 MED31 MED4 MED8 MEGF9 METTL9 MFSD1 MIA3 MICOS10 MICOS13 MIEN1 MIER1 MIMS2 MINDY3 MITF MKKS MLF2 MLKL MLLT3 MMADHC MMP1 MOB1A MOB4 MOCS2 MON1B MORC4 MORF4L2 MORN2 MPPED2 MRAP2 MRFAP1 MRPL1 MRPL13 MRPL15 MRPL18 MRPL19 MRPL20 MRPL21 MRPL27 MRPL30 MRPL36 MRPL42 MRPL47 MRPL48 MRPL50 MRPL53 MRPL54 MRPS10 MRPS14 MRPS15 MRPS17 MRPS18C MRPS23 MRPS28 MRPS31 MRPS33 MRPS35 MRPS6 MRS2 MS4A2 MSI2 MTERF1 MTERF4 MTFR1 MTHFD2 MTHFD2L MTMR12 MTMR2 MTRF1 MXRA7 MYCBP MYDGF MYL12A MYL6 MYO1C NAA38 NAA50 NABP1 NACC1 NANP NAV1 NBPF1 NBPF3 NCBP2 NCK2 NDEL1 NDFIP2 NDUFA1 NDUFA11 NDUFA12 NDUFA13 NDUFA2 NDUFA3 NDUFA8 NDUFAB1 NDUFB3 NDUFB6 NDUFS3 NDUFS4 NDUFS5 NDUFS7 NDUFS8 NEK6 NFATC2IP NFE2L2 NFU1 NFYB NGRN NHP2 NIPSNAP3A NKPD1 NLN NMD3 NMT2 NNT NOAZFP NOCT NOL3 NOP10 NOP53 NOPCHAP1 NPHP1 NRAS NSD2 NSF NSL1 NTRK2 NUDT15 NUDT21 NUDT3 NXT1 NXT2 OAS1 OAZ2 OCIAD2 ORMDL2 OSBPL10 OSBPL8 OST4 OTUD5 OTUD7B OXA1L P2RY14 PABPC4 PADI2 PAIP2 PAPOLA PARL PARVA PAWR PBDC1 PCBD1 PCNA PCNP PCP4L1 PDCD10 PDCD2 PDE6D PDIA5 PDXDC1 PEX11B PEX13 PEX19 PF4V1 PFDN1 PFDN5 PFKP PFN2 PGM1 PGM3 PHETA2 PHKB PHLDB2 PHYH PIGA PIGF PIGP PIGY PIH1D1 PIN4 PIR PITPNB PKHD1L1 PKP4 PLAGL2 PLCE1 PLEKHA1 PLEKHA3 PLEKHB2 PLEKHJ1 PLGRKT PLPBP PMM2 PNO1 PNRC2 POC1B POLE3 POLR1D POLR2D POLR2G POLR2H POLR2I POLR2K POLR3GL POLR3K POMP POP4 POSTN POU2AF3 PPA2 PPHLN1 PPIA PPIC PPIL1 PPP1CC PPP1R11 PPP1R7 PPP1R8 PPP2R1B PPP2R5A PPP2R5C PPP6C PRB1 PRDX3 PRDX4 PRELID2 PRELID3B PRICKLE1 PRKACB PRKCH PRKD1 PRMT6 PRNP PROCR PRORP PRR15 PRSS16 PRSS8 PRTFDC1 PRUNE1 PSAT1 PSMA2 PSMA3 PSMA5 PSMA6 PSMB2 PSMD10 PSMD14 PSMD5 PSME1 PSME2 PSME3 PSME3IP1 PSMF1 PSMG1 PTAR1 PTBP3 PTGS1 PTHLH PTPN12 PTPRH PUF60 PUS7L PWWP3B QSER1 QTMAN R3HDM1 RAB11A RAB13 RAB14 RAB18 RAB1A RAB22A RAB25 RAB27A RAB27B RAB2A RAB38 RAB4A RAB7A RAB9A RABAC1 RABGAP1L RAC1 RACGAP1 RAD23B RALA RALB RAMAC RAP1A RARB RASSF5 RBCK1 RBM18 RBM3 RBM7 RC3H2 RCAN1 RCBTB1 RCHY1 RFK RGP1 RGS10 RGS4 RGS7BP RHEX RHNO1 RIPK1 RIT1 RLIG1 RMDN1 RMND5A RNASE4 RNASEK RNF10 RNF11 RNF115 RNF128 RNF14 RNF141 RNF144A RNF181 RNF39 RNF5 RNF7 RNPEP RNPEPL1 RORA RPE RPL10L RPL15 RPL18 RPL18A RPL22L1 RPL24 RPL27 RPL28 RPL31 RPL34 RPL35A RPL36 RPL38 RPL6 RPL8 RPLP2 RPS11 RPS13 RPS14 RPS16 RPS19 RPS19BP1 RPS20 RPS21 RPS27A RPS5 RPS6 RPS6KA3 RPS7 RRAGD RRBP1 RSL24D1 RTKN2 RTRAF RUNX2 RWDD1 RWDD2B RWDD4 RYBP S100A10 S100A14 S100A16 S100P SAMSN1 SAMTOR SAP18 SAR1A SAXO6 SCCPDH SCEL SCIN SCOC SCP2 SDHAF2 SDHAF3 SDHC SEC11C SEC13 SEC14L1 SEC16A SEC22A SEC23IP SEC61B SEC61G SELENOH SELENOK SELENOO SELENOW SERBP1 SERINC2 SERINC5 SERP1 SERPINB10 SERPINB13 SERPINB2 SERPINE2 SERTAD4 SETD5 SF3B5 SF3B6 SFN SFXN1 SGSH SH3BGRL3 SH3RF1 SH3RF2 SHC1 SHH SHLD1 SHMT2 SHROOM1 SIAH2 SIX1 SIX2 SKA2 SKAP1 SKAP2 SKIC3 SLAIN2 SLBP SLC10A7 SLC12A2 SLC12A8 SLC16A7 SLC16A9 SLC17A5 SLC18A2 SLC22A16 SLC24A3 SLC25A11 SLC25A26 SLC25A30 SLC25A40 SLC25A46 SLC25A5 SLC25A6 SLC30A7 SLC35A1 SLC35A4 SLC35B3 SLC35F2 SLC39A14 SLC39A7 SLC39A8 SLC48A1 SLC51A SLC67A2 SLC6A14 SLC7A1 SLC9A9 SLK SLPI SLU7 SMARCE1 SMDT1 SMIM11 SMIM20 SMIM3 SMIM7 SMIM8 SMPDL3A SMS SMTNL2 SNAPC5 SNAPIN SNCA SNIP1 SNRPB2 SNRPD1 SNRPD2 SNRPF SNX11 SNX12 SNX2 SNX3 SNX6 SNX7 SOCS1 SORL1 SOX2 SP1 SP100 SP2 SPATS2 SPCS1 SPCS3 SPECC1 SPESP1 SPRING1 SPTLC1 SPTY2D1 SRD5A2 SREK1IP1 SRI SRP19 SRP72 SRPRA SRSF10 SRSF8 SRXN1 SS18L2 SSBP1 SSR1 SSR2 SSR3 SSU72 ST6GAL1 STAMBP STAP2 STARD5 STAU2 STK24 STK26 STK38L STMN1 STMP1 STN1 STOM STX3 STX6 STX8 SUB1 SVBP SVIP SWAP70 SYAP1 SYBU SYPL1 SYTL5 SZRD1 TAF13 TAF4B TAF9 TAF9B TAGLN2 TAL1 TALDO1 TANC1 TAOK3 TASP1 TBC1D1 TBC1D15 TBC1D16 TBCA TCEA3 TCEAL8 TCEAL9 TCF12 TCF20 TCN1 TDP2 TENT4B TFB2M TFF3 TFPT THAP12 THOC7 THRB TIFA TIMCC TIMM10 TIMM10B TIMM17A TIMM8B TIMM9 TIMP1 TIPARP TIPRL TLE1 TM4SF1 TMA16 TMA7 TMBIM4 TMBIM6 TMED2 TMED3 TMEM11 TMEM125 TMEM126A TMEM167A TMEM167B TMEM178A TMEM182 TMEM200A TMEM208 TMEM219 TMEM230 TMEM263 TMEM267 TMEM273 TMEM33 TMEM40 TMEM50A TMEM60 TMEM62 TMEM69 TMEM70 TMEM71 TMPRSS2 TMPRSS4 TMSB15B TNC TNFAIP8 TNFSF10 TNIK TNPO1 TNR TOMM34 TOMM7 TP53RK TPD52 TPI1 TPM1 TPM3 TPM4 TPMT TPRKB TPT1 TRAK1 TRAPPC2L TRIAP1 TRIM47 TRIM6 TRIM7 TRIQK TRPM6 TSEN15 TSLIG1 TSLIG3A TSPAN13 TSPAN3 TSPAN8 TSPO TSPYL1 TTLL12 TUBA1C TUSC2 TVP23B TWF1 TXNDC15 TXNDC5 TXNL4A UAP1 UBA2 UBA5 UBA52 UBE2B UBE2D2 UBE2F UBE2G1 UBE2I UBE2J1 UBE2L3 UBE2N UBE2NL UBE2V2 UBE2W UBE2Z UBTD2 UBXN8 UCHL3 UCP2 UEVLD UFC1 UGP2 UHMK1 UPK1B UPRT UQCC2 UQCRB UQCRQ UROS USO1 USP28 USP46 USP53 USP6NL UTP11 UTP20 UTP23 VAMP7 VANGL1 VAV3 VBP1 VDAC1 VEZT VPS13D VPS4B VSIG2 VSNL1 VTA1 VTCN1 VWA5A WASHC3 WASL WDR55 WDR5B WIPI2 WSB2 WWP1 XPNPEP1 XTBD1 YIPF1 YIPF5 YPEL1 YPEL5 YTHDF3 YWHAB YWHAH YWHAZ ZC3H15 ZCCHC10 ZCCHC9 ZDHHC2 ZDHHC20 ZDHHC3 ZDHHC4 ZFAND1 ZFAND2A ZMAT2 ZMAT3 ZMAT4 ZNF226 ZNF32 ZNF326 ZNF436 ZNF467 ZNF473 ZNF548 ZNF585A ZNF706 ZNF766 ZNF79 ZNHIT1 ZNRF1 ZSCAN31 ZSWIM7 ZWINT
Column: pone.0118286.s004.xlsx-Sheet1-Unnamed_10

Paper: PMC4338293 (part 1 of 2)
